Paper: PMC8641087
Gene lists read by software from the paper's tables and supplementary files (Rummagene). Names were converted to human gene symbols, whatever the organism studied; row order is not kept.

Column: SCT3-10-1696-s002.docx-0-Supplemental_Table_1_Donor_Demographics_3
Caption: Normal donor demographics were described previously. 24 DC donor demographics are presented in Table S**1**  Table S1 Donor demographics for dyskeratosis congenita probands and parents  Click here for additional data file
Genes (7): CTC1, GFRA1, RTEL1, TERT, TINF2, TPP1, WRAP53
